Paper: PMC13718861
Source: Rummagene, which extracts columns of genes from supplementary tables. Genes are given as human symbols even where the study used another organism, and not in the table's order.

Column: mmc1.docx-2-ID
Genes (7): C2, C3, CACNA1F, C4A, C5, GPR143, CD47
